Source: Rummagene, which extracts columns of genes from supplementary tables. Genes are given as human symbols even where the study used another organism, and not in the table's order.

Genes (39): ALB ALPP AMY2A AMY2B APCS APOD AZU1 CDHR2 CELA2B CELA3A CTRC CTSG ENPP7 FCGBP HBA1 HBB HBD HP KRT5 KRT6A KRT6B KRT6C LOC102723407 LTF MPO MUC2 PRG3 PRSS2 PRSS3 PRTN3 RETN S100A12 S100A8 S100A9 SELENBP1 SERPINB1 TF VDAC2 XPNPEP2
Column: additional_file_6_wrae146.xlsx-Sheet1-Unnamed_4

Genes (42): ALB ALPP AMY2A AMY2B APCS APOD ASAH2 AZU1 CDHR2 CELA2B CELA3A CPA2 CTRC CTSG ENPP7 FCGBP HBA1 HBB HBD HP KRT5 KRT6A KRT6B KRT6C LOC102723407 LTF LYZ MPO MUC2 PRG3 PRSS2 PRSS3 PRTN3 RETN S100A12 S100A8 S100A9 SELENBP1 SERPINB1 TF VDAC2 XPNPEP2
Column: additional_file_6_wrae146.xlsx-Sheet1-Unnamed_8

Genes (10): AMY2A AMY2B CELA3A CPA2 CTSG LTF LYZ PRSS3 PRTN3 SERPINB1
Column: additional_file_6_wrae146.xlsx-Sheet1-Unnamed_12

Genes (6): APCS CELA3A MPO S100A12 S100A8 TF
Column: additional_file_6_wrae146.xlsx-Sheet1-Unnamed_20

Genes (11): APOD ASAH2 CDHR2 CELA3A CPA2 FCGBP LOC102723407 MUC2 SERPINB1 TF TTR
Column: additional_file_6_wrae146.xlsx-Sheet1-Unnamed_24

Genes (15): ALPP AMY2A ASAH2 CDHR2 CELA2B CPA2 FCGBP LOC102723407 MUC2 PRG3 PRTN3 S100A8 TF VDAC1 VDAC2
Column: additional_file_6_wrae146.xlsx-Sheet1-Unnamed_28

Genes (15): ALPP AMY2A APOD ASAH2 CDHR2 CPA2 ENPP7 FCGBP KRT6B LOC102723407 MUC2 PRG3 TF VDAC1 VDAC2
Column: additional_file_6_wrae146.xlsx-Sheet1-Unnamed_32

Paper: PMC11360980
